Paper: PMC11380151 (part 1 of 2)
Source: Rummagene, which extracts columns of genes from supplementary tables. Genes are given as human symbols even where the study used another organism, and not in the table's order.

Column: JEM_20231143_TableS1.xlsx-Top_positively_selected_genes-gene
Genes (31): COMMD1, PPP1R36, DYNLT5, TAPBPL, ACTMAP, SETD1B, ZKSCAN5, PWWP3B, COA6, SMIM13, SIM2, MRPL24, COX11, PMAIP1, PXDC1, BCHE, BIK, UNC5CL, CFAP65, ISYNA1, KCNJ12, CXXC1, VDAC2, AMT, BAX, PPP1R14C, PCGF1, XPO7, TP53, EGFL6, PNPT1

Column: JEM_20231143_TableS2.xlsx-Top_positively_selected_genes-gene
Genes (37): FOXP1, APOBEC3G, SPEN, TRIM28, ZC3HC1, AFF1, ITGA7, SETD1B, CHM, GNB2, BAX, IWS1, PCGF1, GNB1, ZMIZ1, VDAC2, CREBBP, LARP1, ZNF560, HECTD1, BIK, RUNX1, PREX1, BAK1, TP53, GNA15, CDC42BPB, XPO7, ID3, ELMO1, CBFB, TMEM131L, PDCL, CNTF, ARF6, CHD8, TMTC1

Column: JEM_20231143_TableS4.xlsx-FDR_0_05_LFC_-0_5-gene; JEM_20231143_TableS4.xlsx-FDR_0_05_Log2FC_-0_5-gene
Genes (1088): MACROD2, ABCA2, BAHCC1, ANXA11, PNPLA6, SYNE1, FMNL1, TRIM47, GEMIN8, GLI4, ABHD17B, TFAP4, SLC26A6, PTGES2, MRTFA, UNC13D, TP53I13, DUSP1, PIK3CD, MED16, FBXO6, SLC9A9, FGD1, INTS1, MMP24OS, CCDC88B, THEM6, RAPGEF1, MAPKAPK2, TMEM129, KCNAB2, HPSE, LPXN, TMEM35B, CAMTA2, DEF6, RBM41, RELB, TMEM45A, ZNF653, COA3, WDR18, TMEM106A, GPD1L, ZNF845, MICAL1, EDEM1, ISG15, DRAXIN, HMCN2, RNF44, STEAP3, CEP126, FAM174C, UBALD1, FDXACB1, FUT7, GBP1, DGKD, MVK, MCRIP2, ADAM29, SH2D3C, APOBEC3G, PEPD, HECA, DGKZ, CADM1, MEX3D, BRI3, ZNF469, ICAM1, ZNF429, TMEM250, LYZ, PLCH1, ZC3H12A, NOG, SEPTIN9, CYP2W1, ICAM2, DNLZ, PIGL, MAP4K1, UNC93B1, KLHL17, SPAG4, FBXO36, RPS6KA5, ARHGAP26, LSS, RAB17, IRAG1, GLYCTK, TNFRSF1B, FAAP24, ID2, H2BC12, BTBD9, CWF19L1, ZNF618, IL21R, IL16, STOML1, GATD3, CASTOR1, UBXN10, LLGL1, NABP1, TOR2A, ATP8A2, ITGB2, SDK2, ACAP1, ADAMTS7, LMF1, SP140, SYNGR2, TAFA1, EMILIN1, TMC8, GAPT, JCAD, MAP3K10, PACS1, PEDS1, ATP5F1D, CFAP410, TINAGL1, AKNA, SCPEP1, APOL1, TOR4A, ICAM3, MAPK12, SLC9A7, CHST7, PPARA, EFHD2, RASD1, SMTN, FPGS, ZNF423, ADISSP, ZDHHC12, SLC9A1, RAB11B, PLEC, PLXNC1, CREB3L2, TCEAL4, SIGLEC10, MAFA, FKBP11, RGS19, CMTM2, POMP, ARHGEF19, HLA-DQB1, ZNF304, ALDH4A1, BCL6, CD81, PLXDC1, ADAMTS6, PDE8A, NPEPL1, ARHGAP9, MNX1, XBP1, MARK4, RNPEPL1, TRAF1, PLAAT4, SASH3, VPS16, GNA15, PREX1, PTP4A3, UBA7, ANTXR2, PDE4A, CTSZ, MYBPC2, ZNF516, NEK6, ATP6V0E2, ABHD14B, ENOX1, TMED8, SAG, ISOC2, TMEM63C, NUP62CL, TMEM204, IFNGR1, PRICKLE4, ATP2A3, PODXL, TMEM184A, PUSL1, IGF2BP2, PLXNB1, VPS51, TP53INP2, MEF2D, PAXX, CARNS1, SLC35C1, TGFBR1, ZNF518B, ADGRE5, ASS1, MAP2, FBXL14, AKR1C3, NRROS, RGS9, GPR137, CACNB1, TSPO, MOB2, PALM2AKAP2, PTPN18, MAD1L1, CYSTM1, MICOS13, TPK1, SH3BGRL3, SAP25, SPATA20, MOSPD3, GLDC, POLR2J3, IAH1, LRFN3, ZC3H12D, SIRT6, LINGO3, KCTD13, CPA6, KCNJ16, DOCK10, SLC38A7, NRP2, CIBAR1, UBXN11, RPTOR, CFAP70, CD24, CBR3, POTEE, CNPY3, NHERF1, BCAS4, ABI3, RIPOR2, DAGLB, CDK2AP1, C11orf68, PTMS, AP1B1, FERMT3, FOSL2, FBXL16, CARD16, SLC33A2, SPTBN2, FGFBP3, BCL9L, MILR1, NCKAP5L, CBFA2T3, GBA2, PEX39, COPS9, SPIB, BSN, C6orf163, PINK1, SUN2, PSMA6, PERP, ARHGEF1, MROH1, POU2AF1, SLAMF1, CETP, AGPAT3, HS6ST1, OSBPL3, SP4, ADCY3, OAS2, IFI44L, FOSL1, METRN, HIP1, ENO3, SLC37A1, MRPL41, ABCA3, PRXL2A, LIME1, LNP1, KLHDC4, ZCCHC7, ZNF860, LPAR5, RAG2, PCSK7, APBB2, ARVCF, TRIP10, DNTT, CD22, ABHD15, COMMD5, DNAJC12, NDUFC2-KCTD14, RBCK1, OXCT2, SLX9, MTHFR, IGLL1, PIP5K1B, TNRC6C, ANXA6, ADRM1, BATF, BCAR3, STAT5A, ZNF668, ZNF134, SOCS1, TRIB3, IFNAR2, PLAU, VAT1L, FBXL8, DENND6B, MTUS2, SLC2A8, DNAJC15, BIK, TRIM38, TEX29, ABHD17C, RHBDD3, ANO2, TIMCC, TMEM156, MACF1, KCNJ2, MYBL2, PRR7, IGFBP4, TMC6, STS, VDR, DENND3, LARGE1, CD84, ZPR1, NLRP1, MT2A, CCR7, NAV2, VILL, PLEKHG2, C17orf67, NFKBIB, GZMA, NSMF, SH3TC1, GPER1, PRKCE, PICK1, FJX1, ST3GAL1, BRD2, MMP14, STAG3, SUSD3, SLC1A5, ASL, C1orf159, SNX8, NRARP, PPM1F, HAP1, C11orf24, MIIP, NEO1, SLC35E3, HLA-DRB4, CARMIL2, NCALD, PDLIM1, OGFOD3, FASN, CTU1, P2RX7, IRF2BPL, SREBF1, ARHGEF6, AHDC1, DNPH1, MAX, ABCF1, TRPM2, TGFB1, RAD21, PLEKHA7, MAD2L1BP, NSMCE1, CCDC85B, ENDOD1, BCL2L11, NEXN, SBF1, NBL1, MCF2, VEGFB, STK17B, LILRA2, ACSF2, ARHGAP25, SAMSN1, PGAP6, ABCG2, KCTD11, FANCE, VASH1, LILRB1, NR2F6, ADAMTSL2, CTSD, VAV3, RASAL3, PPP1R26, WT1, LCN8, TUNAR, LDB3, BTN3A3, QRSL1, PLA2G15, DUSP16, NECTIN1, NCDN, TUBA4A, S100A11, POU2AF3, MYO1G, UTP23, QTGAL, FHIT, SQOR, BMP1, MZB1, FERMT1, EPS8L2, MAML3, MRPS2, ATP6V0C, C8orf58, DOCK8, DPF1, RNASE6, PPP1R3G, CTDP1, VPREB1, AMPD3, TBC1D10A, NINJ1, ANGPTL2, NLE1, NT5C3B, TMEM50B, WDR81, ARSA, LIG4, EXOC7, CASP1, CMTM1, PCLO, MPG, PLCB2, MSRB1, CRB3, NBEAL2, ARMC5, PPP1R37, EIPR1, GPX4, SLC15A3, PHLDB3, PPDPF, PITPNC1, POLR2L, SOX7, DPP9, TMED3, GFOD2, DSCC1, ANO7, MON1A, UNC119, MBD3, RNF126, TWF2, B3GNT2, PLOD3, MZT2A, ZNF329, HDAC7, KIF1C, CELF6, ATP13A2, ASB13, PYROXD2, CITED2, KCNRG, ALKBH7, PSMB10, DHODH, LRCH4, SH3BP1, SLC23A1, CHST15, NUDT2, DOK3, PRKCA, TAF2, SORL1, SERPINB6, PCBP4, QRICH2, DEAF1, TMEM185B, PDLIM7, VNN2, YIF1B, PARP15, POR, TUBB2A, RAG1, PHETA1, IL1B, PRX, ARRDC1, SAMD1, RAI1, ZFP14, SLC29A1, MOB3C, JSRP1, PPP1R3E, S100A16, SLC52A2, TSPAN33, VAC14, PTGS1, SLC25A53, SLC27A5, JAK2, GREB1, FBXW9, KLC2, HOMER1, PITPNM1, NME4, CASZ1, ITGB7, LSM14B, PTPN23, SCML4, KCNG1, ARHGAP45, ZNF577, GPX7, ZNF707, OSBP2, BBLN, AP5Z1, NDUFS7, TRAPPC9, MXD3, CAPN10, ZNF253, SLC66A2, SELENOW, MT1F, TRAF3IP3, GAL3ST4, ZNF614, PRR22, F2RL3, SORBS3, SLC29A3, IFI44, TFR2, TPGS1, THEMIS2, RRBP1, ZFP36L1, ZFP36L2, CCDC88C, RUNX1, HLA-DRB1, TERT, CTU2, GARNL3, SHISA5, FAAP100, ZNF831, N4BP3, DAPP1, XKR4, PRKD2, UHRF1, PABPC1L, MGAT4B, EMB, RAVER1, FGD2, RALGPS1, ICOSLG, KLHL25, SLC25A22, HLA-DRB5, BCL7C, CEMIP2, FBN1, ACER2, ZYX, RPS6KA4, ACOT7, LOC728392, ALOX5AP, ZNF512B, CD74, ZNF792, KAZALD1, SYTL1, LRP5, SGSM3, PTPRCAP, PRTG, ARAP1, RNF216, BCAT2, SDF2L1, CCDC124, FADS2, TYSND1, EGR1, AOC2, FCRL1, FLII, CD72, PLEKHO2, TSPAN13, LGALS9, TEC, PSD3, GYPC, INPP5D, MYO1F, BCAR1, HSD17B14, TRAPPC5, CDH24, TFRC, PPP1R11, NFIC, PLSCR3, ABHD17A, ZNF682, SIT1, MED30, DUSP2, SCAND1, FCMR, RASGRP1, PTGER4, RGS13, OVCH2, PNMA1, IFFO2, MAN2B2, PTK2B, SPNS3, PDGFA, NLRC3, F12, PLXND1, SH3RF3, ABCA5, C12orf75, ENO2, KCNC4, LSR, STAP1, LCP2, ATPAF2, LDAF1, LY9, TMEM140, CD44, ST3GAL4, ADARB1, ZNF671, NTHL1, KIAA0930, COQ4, HSH2D, TBKBP1, ZCCHC18, GK5, FGF5, GP9, MAPK11, TTLL12, VWCE, HYAL3, WNK4, TMSB4X, DNAJB2, FAHD2A, CD82, USF2, CCDC136, BRICD5, FAM107B, CD48, TMEM229B, CORO1A, SCRN2, ST8SIA4, TLR1, LAMP1, CTRL, TBC1D10C, SLC9A5, IL12RB2, CLIP2, SLC7A5, ORAI1, PLEKHG1, DENND2B, FAM163B, CELF2, CYTH4, VGF, UNC5D, TSPAN4, TGFB3, BAG3, GPC2, CD70, CENPM, SACK1G, NR1D1, POLD1, TREX1, CAPN15, HOXA9, CFAP20DC, NMB, FUT4, SERPINB8, PRKAR1B, LMO2, PEMT, CLN6, RGS1, ZNF296, OTUD1, TGFBR2, DGKA, CYP51A1, AHCYL2, PRAG1, REX1BD, PROB1, EEPD1, LZTS2, CD33, TNFAIP8, HEG1, GCAT, ARPP21, TRAPPC2L, CPN2, CLUH, EIF3H, FAH, SHC3, WIPF1, XYLT1, ETS1, CCNY, MAPKAPK3, AOC3, SIPA1, CCDC78, PPCDC, HVCN1, ABRACL, RFX1, IL7R, TIGD7, ARHGDIA, TRIM14, HLA-DPB1, HPDL, MAST3, TMEM160, FBXW5, GPR3, IL4R, STK33, UBXN6, ST3GAL6, RASA3, BAIAP2, TMEM38B, SHISAL2A, LIMK1, TEN1, IKBKG, DUSP18, IL15RA, CD53, ANKRD37, MZF1, KIRREL2, RAB26, XYLT2, CCDC24, TMCC3, ZNRF1, MZT2B, PPP6R1, ELK3, UQCC5, SCN1B, RHOBTB2, CDYL2, ANKRD13B, SEPTIN1, GPX1, STK10, JAZF1, LPAR2, TES, ANTKMT, C19orf25, NUBP2, TLE5, RGS10, LPIN1, MXRA7, SAPCD2, SIDT1, NDOR1, GSDME, LSM10, MAFK, JUNB, SH2B2, RCAN1, JMJD7, TMEM184B, NICOL1, APBB1IP, NOL12, S1PR4, DHCR7, NDUFS5, NCF1, ATP8A1, SLC27A4, NUDT16L1, SOX18, AP1M1, MSI2, TSR3, POTEI, GNG7, TRPV2, FAM78A, P2RX5, TFEB, FXYD5, ITM2A, AJUBA, EGFL7, MAP3K8, GRAP, EVI2A, FHIP2B, RASGRP2, LOXL4, NUDT16, SIVA1, NQO1, CPEB2, HEY2, RELT, ANXA2R, GHDC, MKRN3, TMEM120B, SLC19A1, MMRN1, STT3B, IMPA2, DSTN, ADORA2A, MCOLN2, TRMT1, CCM2, VSTM4, CTF1, IRF5, ZNF362, FLNA, CCNYL1, GNB1L, ARPC1B, CPNE7, TMEM273, TBL1X, GBP2, BRAT1, RAP1GAP2, SAMD10, SLC45A3, SPNS1, CA8, TIMM13, ZDHHC24, CRACR2A, FAS, MSMP, ENTPD1, DUSP3, CPTP, BMP8A, PARP3, MGAT4A, SLC16A6, HPGD, RHOC, TMEM87B, MYCBP, RHBDF2, LPAR6, PDE4B, ADGRD1, NFATC1, DLGAP4, TNFAIP3, FGF11, RFTN1, CUEDC1, GBP3, GMIP, CD52, NAGPA, GP5, FAM222B, SNAPC2, TECPR1, GBA3, MDM2, NCF4, TAS2R5, MYOCD, PCBD1, SPRY4, CHST11, ITM2C, RAB43, DOHH, MYORG, GDF11, ISG20, OSBPL7, CD9, CD40, PRDM8, TTC7A, LRRC8D, SPAG6, JPH2, PLXNB2, CARD6, CCNQ, SOBP, BMP8B, MCM5, CPXM2, TSPAN17, UQCC3, NLGN4X, TRIO, HLA-DQA2, HAGHL, PTRH1, NLRC5, PVRIG, BAD, SCAMP5, LRRC15, TNFRSF1A, RHPN1, DYRK3, ACTB, HLA-DQA1, ETV4, SFMBT2, FLT3, PSMG4, DHRS13, CLEC2D, TSLIG3C, GRK2, CYB5R2, KIF21B, OSBPL10, JOSD2, PDLIM2, SLC7A11, KIF9, SANBR, STX3, CD79A, LRFN4, SPSB1, TSSC4, PYROXD1, PALD1, TMIE, ZC3H12C, WARS1, NUDT22, TTYH2, LYN, COMTD1, ARFGEF1, MAFF, ADD2, HPS4, GALNT10, WNT6, EVI2B, GFOD1, IL27RA, C20orf204, PYHIN1, HOXA6, CYFIP2, PPP1R13B, MAN1A1, VAV2, STX11, CNKSR1, GPLD1, PRKCH, ZNF524, LRRC26, SMCO4, MIDN, GLRA3, INF2, CCR1, TTLL1, SIGIRR, KYNU, MICOS10-NBL1, TMEM102, HSF1, ALDH5A1, HDAC10

Column: JEM_20231143_TableS5.xlsx-Compute_overlays_Hallmark-Unnamed_1
Genes (1081): PRKCH, CPEB2, SUN2, RGS13, LMO2, ARHGAP9, COPS9, AP5Z1, IFNAR2, TWF2, SHISAL2A, PTPN23, TMC8, IL12RB2, MIDN, ITM2C, IGF2BP2, ELK3, SPTBN2, CD84, ACOT7, ARHGEF19, TRAF1, MICOS10-NBL1, MED16, NTHL1, NDUFS7, SLC2A8, SYNE1, TMEM106A, FBXW5, TMEM102, GYPC, RNASE6, FGD2, PREX1, CACNB1, DNAJC15, DAPP1, ZFP36L1, SOX7, BIK, BCL7C, ABCG2, ARHGEF6, COMTD1, DUSP2, KLHL25, CTDP1, HEG1, ANTXR2, JSRP1, SLC9A1, SAPCD2, LRFN4, CCDC24, CETP, CPNE7, TES, SREBF1, PTGS1, BMP8B, STAG3, GRAP, FAH, TSLIG3C, LRFN3, KCTD13, UNC119, SHC3, DUSP18, TNFAIP8, ZNF518B, CD33, PARP3, HVCN1, LRRC8D, DENND2B, ZNF469, DYRK3, PDE12, KCNAB2, PRR7, NME4, EMB, CPN2, PSMG4, CTF1, SLC7A5, OSBP2, JCAD, FBXL14, TP53INP2, TSPAN4, RAP1GAP2, INTS1, SLC66A2, ADRM1, GPC2, IMPA2, GALNT10, CYP51A1, PEX39, PLAU, JOSD2, LY9, FAM174C, LPAR6, GPX7, FAM107B, MED30, OVCH2, CWF19L1, BRD2, ABCA3, ANO2, RGS19, ZPR1, ZNF707, TBC1D10A, GLRA3, BCL6, TAF2, PPDPF, GBA3, PODXL, GARNL3, PTP4A3, RAI1, DRAXIN, IAH1, SLC9A5, POLD1, UNC93B1, MROH1, MAP3K10, BMP1, TBKBP1, DPP9, ISG20, BAD, POTEI, GP9, ZC3H12D, FJX1, VASH1, GLYCTK, PTK2B, RHBDF2, ARPC1B, MT2A, MAD1L1, ZNF653, ACAP1, FBXO6, B3GNT2, HDAC7, VPS51, LSM10, TFR2, CHST15, AP1B1, TSPAN13, CCM2, ADD2, PPP1R3G, CTSD, AHCYL2, FGF11, FASN, CD74, GREB1, ANKRD13B, ICAM1, MCRIP2, MGAT4A, ZDHHC24, NUDT22, PTPN18, NMB, FLT3, PABPC1L, MKRN3, LSM14B, SORBS3, RAPGEF1, TGFB1, SPSB1, DNAJB2, FERMT1, FOSL2, SLC38A7, F2RL3, BCAR1, SLC35E3, TGFBR1, CASZ1, KIAA0930, ID2, PCBD1, IFI44, INF2, VAV3, HECA, FAS, TSR3, NABP1, GAL3ST4, TRPV2, ARMC5, LILRA2, NCALD, TMEM38B, UHRF1, NR1D1, CDK2AP1, RALGPS1, SLC23A1, ARHGEF1, P2RX7, ZNF618, BAG3, NUP62CL, PUSL1, TPGS1, ZC3H12A, RHBDD3, NUDT2, USF2, ATP13A2, REX1BD, SAMSN1, DPF1, TBC1D10C, PYROXD2, POU2AF1, C20orf204, ABCA2, PEMT, VPREB1, CNKSR1, LDB3, KCNJ2, RNF44, TRPM2, PINK1, HS6ST1, TMEM250, VSTM4, BTBD9, NECTIN1, MICOS13, PROB1, SH3RF3, GHDC, ARVCF, ISOC2, CD40, SCAND1, IL27RA, STK33, ANKRD37, PLXNB1, QTGAL, ADARB1, ATP8A2, OSBPL3, ARPP21, MZB1, CLEC2D, DUSP1, TLE5, MTHFR, CCDC85B, KLC2, CPA6, FAHD2A, CTU1, LLGL1, CCNY, TTYH2, SPNS3, SPNS1, ACSF2, CD53, TRIB3, DHRS13, NCF1, CFAP20DC, NEK6, RRBP1, IRAG1, HIP1, KLHDC4, PSMA6, RFTN1, JUNB, TCEAL4, BRI3, GFOD1, SIT1, MT1F, GSDME, GLI4, FGF5, MRTFA, PPARA, GATD3, TMIE, CD82, ENO3, TECPR1, TSPAN17, FBXO36, TMC6, PGAP6, APBB2, NFKBIB, AHDC1, UQCC5, MEX3D, ABHD15, MTUS2, OAS2, ETV4, HLA-DRB4, RELB, COQ4, NAGPA, TSPO, ABHD17C, CCNQ, EIF3H, HPSE, MCOLN2, TMEM129, BBLN, HPGD, DEF6, RASGRP2, TMEM273, ZNF524, RAB26, LDAF1, AJUBA, SORL1, ZNF134, DOK3, NSMF, CASP1, SLX9, IL16, IL15RA, POMP, ENO2, CORO1A, MMRN1, C1orf159, MAPK12, RAB11B, CADM1, PACS1, COMMD5, IGLL1, AKR1C3, PRICKLE4, SCML4, MYBPC2, CTSZ, TIMCC, SPATA20, RHPN1, RASA3, RAG1, NINJ1, KAZALD1, PHLDB3, KYNU, VWCE, OSBPL10, CCDC88B, CCDC136, ATP5F1D, MAFA, FANCE, MSRB1, PRR22, PLXND1, FMNL1, CBFA2T3, TRAPPC9, FAM222B, SLC45A3, MXRA7, LPAR2, MXD3, RGS1, DAGLB, ADAMTS7, DOCK8, SLC27A5, SMTN, ZCCHC7, MCF2, TMEM87B, MAST3, NAA80, IL4R, TEN1, POR, MDM2, IFFO2, TFRC, ASL, CLN6, PPP1R13B, PDLIM7, MZF1, EGR1, ABCF1, CD72, DNTT, VAV2, PLEKHG2, GPER1, GNA15, MIIP, GLDC, PPP1R37, CMTM1, NAV2, DNPH1, GK5, NCDN, CTU2, RAD21, CUEDC1, PPP1R3E, STS, DGKA, GBA2, POU2AF3, SDF2L1, XYLT1, TUNAR, SELENOW, PRTG, NR2F6, PDLIM2, EMILIN1, TINAGL1, NRROS, VNN2, CD44, SH3BP1, ABCA5, ABRACL, GRK2, FCMR, YIF1B, TRAPPC2L, PPM1F, NLRC3, FADS2, SPAG6, ABI3, ARFGEF1, PITPNC1, CLUH, SLC29A1, KCTD11, ZNF296, TMCC3, PRX, ZNF577, MZT2B, OGFOD3, PARP15, RPS6KA5, TGFB3, BCL9L, PLOD3, ITM2A, PRAG1, APBB1IP, CBR3, GPLD1, PLEKHA7, NUDT16L1, HLA-DQA1, QRICH2, ALDH4A1, IFI44L, PYHIN1, GFOD2, MAFF, TTLL12, SAG, TREX1, UQCC3, DLGAP4, ICAM2, STAT5A, ENDOD1, GZMA, GCAT, AP1M1, ORAI1, HLA-DRB5, BAIAP2, C6orf163, MYOCD, PNMA1, PRKCA, HLA-DPB1, PLEC, DGKD, GP5, CFAP70, EGFL7, TMED3, VAC14, TFAP4, LMF1, CARNS1, ARAP1, ITGB2, MON1A, CCDC88C, H2BC12, LCP2, ANGPTL2, AOC3, UBALD1, TPK1, SLC16A6, SUSD3, PYROXD1, SOBP, CHST7, TMEM184A, UNC5D, SBF1, SH2B2, HSF1, HLA-DRB1, MAFK, RPTOR, EXOC7, FKBP11, MILR1, SIDT1, VAT1L, LINGO3, OXCT2, SERPINB8, ZNF668, EVI2B, WDR18, ASB13, TRIP10, MACF1, LNP1, TNRC6C, CITED2, PCSK7, FUT1, ACER2, MAPKAPK2, TNFRSF1A, CELF2, GPX1, CNPY3, MBD3, LOXL4, XYLT2, ZNF860, PAXX, SH2D3C, CARD6, CELF6, GPR137, FAAP100, BSN, GAPT, PPP1R26, NHERF1, PIP5K1B, VILL, GPR3, JAK2, ZNF516, TRMT1, FLNA, TSSC4, PLSCR3, IGFBP4, CEMIP2, TMEM204, PLAAT4, RFX1, CCDC124, WNK4, CYP2W1, DHCR7, SNAPC2, MARK4, CAPN10, PALM2AKAP2, GPX4, NBEAL2, PDE8A, UNC13D, LRCH4, MAP3K8, LPIN1, DUSP16, WT1, RUNX1, DEAF1, WARS1, CD79A, PRKD2, UBXN6, COA3, NFIC, QRSL1, NICOL1, DUSP3, PLXDC1, POLR2L, CENPM, PLA2G15, DENND3, APOBEC3G, NCF4, SIGLEC10, MCM5, SOX18, TTLL1, PTRH1, LIME1, HPS4, BMP8A, TMEM160, SCAMP5, LILRB1, HOMER1, SLC9A7, KLHL17, ASS1, ADAM29, MMP24OS, IL1B, LYN, RASGRP1, ISG15, DSTN, KIF1C, NSMCE1, ZCCHC18, MAN2B2, C11orf68, BRAT1, RNPEPL1, IKBKG, FXYD5, SASH3, SOCS1, SLC1A5, CCR7, LSS, CEP126, NDOR1, SERPINB6, NRARP, HSD17B14, SCRN2, CDYL2, FBXL8, CD81, FAAP24, SH3BGRL3, JMJD7, THEM6, SGSM3, LRP5, STEAP3, RHOBTB2, TEX29, FDXACB1, SCN1B, PRDM8, TMEM156, IFNGR1, FAM163B, ZNF831, ALOX5AP, CCNYL1, NQO1, THEMIS2, PDGFA, TEC, PLCB2, S1PR4, MAD2L1BP, GNG7, SAMD10, GMIP, ARSA, NRP2, LCN8, ATP6V0E2, ST3GAL4, CHST11, MNX1, FLII, GDF11, CYTH4, ZNF792, TAFA1, CD70, NUBP2, TMEM229B, C17orf67, DENND6B, MAP4K1, ICOSLG, TLR1, EEPD1, GBP2, KCNC4, MAPK11, ICAM3, SLC33A2, RIPOR2, ZNF614, CD52, SLC29A3, PLCH1, PSMB10, MZT2A, MYORG, SAMD1, FBXW9, ANXA11, POTEE, SH3TC1, SIGIRR, TRIM38, IRF2BPL, ZFP36L2, ANTKMT, FOSL1, MMP14, HDAC10, SLAMF1, NPEPL1, TMEM140, PDLIM1, PHETA1, ADGRE5, CAPN15, SHISA5, TMEM35B, GBP1, PCBP4, PEPD, ARHGAP25, TRIO, TOR4A, FBXL16, NDUFS5, IL7R, HPDL, CPTP, NLGN4X, MGAT4B, GNB1L, SFMBT2, MYO1G, BCAR3, SYNGR2, RAB17, SLC37A1, EDEM1, RBCK1, FGD1, HOXA9, ZNF671, SAP25, RHOC, ABHD14B, OTUD1, EPS8L2, TSPAN33, SYTL1, ZNF512B, PLEKHG1, NLE1, SPIB, MOB2, ST3GAL6, ARHGAP26, LRRC26, ZC3H12C, XKR4, STAP1, ADORA2A, HAGHL, ADISSP, GEMIN8, METRN, FAM78A, C12orf75, TMEM50B, LIG4, NFATC1, CD24, PSD3, TRIM14, TRAF3IP3, C11orf24, TUBB2A, CLIP2, HMCN2, ZNRF1, MAP2, TOR2A, EIPR1, S100A16, VEGFB, RELT, CIBAR1, KIRREL2, CMTM2, TMEM45A, SACK1G, NLRC5, CCDC78, NOG, RCAN1, MAML3, SP4, GPD1L, ENOX1, ABHD17A, PPP1R11, ETS1, JPH2, HOXA6, ATP8A1, TP53I13, PRKCE, CASTOR1, PERP, MACROD2, CTRL, N4BP3, PLXNC1, SIVA1, WDR81, PTMS, PALD1, DSCC1, PDE4A, BTN3A3, NBL1, ARRDC1, TMSB4X, KCNJ16, LYZ, PTGER4, PRXL2A, FERMT3, CARD16, STOML1, SLC19A1, TUBA4A, TFEB, TMEM63C, ATP2A3, SLC7A11, PIK3CD, SLC25A53, TMEM185B, SLC52A2, STX11, IL21R, SMCO4, TNFRSF1B, ABHD17B, MSI2, PTPRCAP, AOC2, FUT4, TBL1X, HSH2D, SIPA1, ZNF329, PLXNB2, ZNF423, CREB3L2, GBP3, TTC7A, AMPD3, MVK, UBA7, CD9, ZNF429, FGFBP3, LPAR5, RPS6KA4, MYO1F, CYSTM1, NDUFC2-KCTD14, CA8, PITPNM1, RGS10, FBN1, PIGL, CPXM2, HLA-DQB1, ALKBH7, ZFP14, ADAMTSL2, ACTB, VPS16, SANBR, VDR, ZNF845, ZYX, FHIT, BATF, CRB3, XBP1, S100A11, PTGES2, PRKAR1B, ZNF362, C8orf58, LZTS2, MICAL1, LARGE1, SPRY4, HEY2, KCNG1, ST3GAL1, TIGD7, MOB3C, DGKZ, FUT7, NOL12, MPG, RASD1, DOCK10, IRF5, CD22, LAMP1, SLC25A22, ATP6V0C, SCPEP1, SLC15A3, PPP6R1, HYAL3, PEDS1, ARHGDIA, C19orf25, SPAG4, KIF21B, RBM41, CFAP410, CARMIL2, KCNRG, MYBL2, TERT, TNFAIP3, EFHD2, ITGB7, PNPLA6, NT5C3B, DNAJC12, HAP1, UBXN11, DOHH, BAHCC1, EVI2A, ADCY3, ZNF682, MSMP, CAMTA2, FCRL1, MAX, NCKAP5L, STK17B, TMEM120B, AGPAT3, NEO1, TMED8, CYB5R2, CD48, BRICD5, ATPAF2, SDK2, RNF216, KIF9, ADAMTS6, PCLO, PICK1, MRPL41, SLC35C1, MYCBP, PLEKHO2, TMEM184B, PVRIG, SLC9A9, MAPKAPK3, SQOR, SLC27A4, UBXN10, UTP23, FPGS, ADGRD1, APOL1, TAS2R5, BCAT2, WIPF1, RAB43, DHODH, TIMM13, P2RX5, CYFIP2, CRACR2A, TGFBR2, ENTPD1, LIMK1, WNT6, POLR2J3, RAVER1, JAZF1, PPCDC, ANXA6, ZDHHC12, NLRP1, NUDT16, ALDH5A1, RAG2, HLA-DQA2, TRAPPC5, NEXN, SP140, TYSND1, STX3, LGALS9, SNX8, MEF2D, PDE4B, AKNA, MOSPD3, LRRC15, ANXA2R, ANO7, LSR, CDH24, ST8SIA4, RASAL3, BCAS4, LPXN, BCL2L11, VGF, STK10, F12, STT3B, FHIP2B, ZNF253, SLC26A6, CCR1, RGS9, DNLZ, MRPS2, MAN1A1

Column: JEM_20231143_TableS6.xlsx-FDR_0_05_LFC_0_5-gene
Genes (236): CPPED1, CCDC81, UCP2, NLGN3, SYCE2, ATP23, ARL3, RASGEF1B, ZNF446, NEIL1, CPS1, SYNE2, SLC2A5, ARID3B, C1orf216, NPIPB3, OXTR, ZNF607, ARHGEF12, ZNF354B, BCL6, TSPOAP1, IL12A, GARIN1A, LPIN3, ZNF569, PLEKHF2, SLAMF6, OTUD7B, CHD5, ELAPOR1, APLF, BTK, ADAM19, LUM, PHF11, UGT3A2, LRRC32, SCART1, INPP1, BMPER, LIG4, TP53INP1, KLHL14, HPGD, RIMBP2, CERS4, KATNAL1, ALCAM, FGD4, NAPEPLD, SP140, NDRG4, DHX58, PLAAT4, PDCD4, ATP13A4, SLFN12, IFT70A, CASD1, PFKFB4, PTPRE, RBM44, DNAH1, THSD1, CD27, CNTF, PIM1, GGA2, S1PR2, TRIM2, GRB7, STX1A, DENND3, LILRB1, BIRC3, RPGRIP1, SMPD3, TTC28, HRK, ABCC2, CTTN, NFKBIZ, IFIH1, POLN, LIMD2, LYST, MGST3, HLA-DRA, ABLIM2, NFKBID, TMEM131L, ALDH1A1, IKZF3, RASGRP1, TINCR, GCNA, SH3BP5, EPS8, DYNLT2B, GBP1, KANK2, FAM131A, ELL3, SMAD7, GSDMB, HLA-DOA, ZNF506, EPSTI1, RASL11A, SAMD9L, RCBTB2, KLHL4, CTNND1, ZNF350, FBP1, RGL1, CMYA5, FOXP2, ZDBF2, CD69, HEG1, KLHL5, CYP26A1, ACSM3, TSPAN13, LAPTM5, PIP5K1B, GAB2, RCSD1, CDC25B, PLEKHO1, TNFSF13B, ARAP2, TANC2, ANK1, LRTM3, DDX60L, POLH, RAB30, RGS16, TEAD2, SWAP70, MYBL1, FLT3LG, BACH2, LRRC39, SORBS2, CLEC17A, DAPK2, AFF2, CD37, HSD17B13, GNB4, PHYH, TMEM225B, PLEKHA2, DAPL1, SNTB1, MAP6D1, RRM2, CORO2B, GNG7, TRAF6, FMNL3, PAX5, FHOD3, CYSTM1, LMNA, CPNE2, ATP10D, SNX29, CYRIA, CPNE5, BRME1, CYP2E1, HELZ2, CD22, SLC15A2, FBN1, FADS3, RELB, ANK3, FAM167A, PLAGL1, AOX1, GNPDA1, TSPAN33, SCN1B, ZSCAN18, SAMD4A, SERPINB8, HIP1, SLC6A16, CIITA, DRAM1, CDC42BPB, DHRS12, ZNF264, TOP3B, SMIM14, C3orf52, APLP2, IKZF4, ACP3, APOL3, CASZ1, CFAP47, SLC8A1, XPNPEP2, PPM1F, GBP4, ZBTB20, CD180, RNF19B, PRKD2, MYO5C, BCL2, GPR161, ECM1, OTUD3, AKAP5, CDC42BPG, RHEX, REL, HLA-B, BEND5, MAP3K8, TBC1D1, USE1, SAXO4, CXCR5, CELSR1, MIOX, PLCG1, ADGRV1

Column: JEM_20231143_TableS6.xlsx-FDR_0_05_LFC_-0_5-gene
Genes (581): PPM1L, GIMAP4, LY86, TYROBP, RAB20, NEIL3, SIL1, CD4, UBE2G2, NMB, AIFM3, TMEM255A, FECH, CAPS2, SPRY1, DMTN, GSDME, ACE, NFIA, CA13, FKBP11, POF1B, SUMO3, FCGR2C, TBR1, TMX4, ZBTB38, SEC14L2, VIPR1, GIMAP1, ACP6, GPR65, RASA3, BMF, KLRC3, TRIM9, PLD4, CRYBG2, APLN, NUDT13, VIPR2, NRP2, CAMSAP2, MYORG, MCAM, CEP128, MAP1A, SLC2A9, DHRS2, SACS, KLRC2, H2AC6, TLR4, PTPRG, RASL10B, ABCD2, TSPAN4, CNR1, PCED1B, SLC16A3, BCL2L11, FLT1, KIF3C, WNT10B, RTN2, RAG2, DOK4, ADGRE5, POFUT2, UMODL1, BBS12, MYCT1, ATXN1, SEMA3F, BANK1, CYSLTR1, SMPDL3B, METRN, SOCS2, INPP4A, TOX2, KLF9, GPNMB, SLC15A3, TLCD5, PTTG1IP, FUT7, PROB1, SH2D2A, CCDC191, ENG, AGAP3, GSN, SOCS6, NSMF, ZNF532, PLAC8, NIPSNAP3B, MS4A4A, ZYX, DLEC1, CACNB3, GPR63, ITSN1, PEPD, KCNK15, NTN1, ZNF322, TACC2, LDLRAP1, IGSF10, C11orf24, DLG4, TIAM1, SCAMP5, NOMO2, SCRT1, SUPT3H, ARPP21, ARHGAP31, CHST15, LY9, GXYLT1, KDM5B, BAG3, CLMB, SAMSN1, NOL4L, PTGR3, LRRC8D, FCGR2B, TREML2, TMPRSS2, CTSB, PDE4D, LMAN1, DUSP19, HUNK, PTPN22, ATOSB, ITPRIPL2, MYO1F, TRPM4, TLR7, HMOX1, PACSIN1, MAML2, F2RL3, CARD6, IFNAR1, TXNRD3, SPR, SLC38A5, S100A6, JCHAIN, RUNX1, TMEM38A, NDST1, GALNT14, SELENON, GAS2L3, RAG1, FURIN, NME4, TOGARAM2, RNASE6, TGFB3, NBPF1, MS4A1, PARVB, NFIB, HOXC11, SRGN, P2RX7, GLIPR1, XK, ST8SIA1, NDUFV3, CNOT12, CSRP2, HDIP1, TXLNB, GIMAP1-GIMAP5, SLC29A3, FHL3, NRG4, NOL4, LRRK2, MYO7A, GNA15, FGFR4, CTH, MPEG1, KLRC4, C20orf203, JAML, PPIB, GCNT1, HOXC6, INSM1, NRSN2, LPP, RDX, NLRP1, MXRA7, CD86, CASP10, UQCC5, PDGFA, H2BC11, ABHD17C, CASK, LDB3, MCTP1, DNAAF3, NINJ1, IKZF2, FAM174A, KIAA1671, IL27RA, RPH3AL, CFAP263, CYFIP1, PSMG1, DCTD, BACH1, PCDH12, JAKMIP2, ITGB7, TMEM184A, TMT1A, TMEM65, PELI2, ZSCAN31, TTC3, HIVEP3, PRF1, FAM89A, DISP2, STEAP3, EYA4, TSHZ1, C12orf42, SOD1, DNAJC12, PTGS1, CD300LF, ST6GALNAC3, LSS, IFI44, PPM1H, PRNP, MAGI1, TMEM145, RAMP1, HSPA13, BHLHE41, NUDT8, LNP1, PTGER4, PHF7, NRROS, BATF, CALML6, FABP6, CEMIP, CARD14, PLXND1, SLAMF1, RGS9, NLRP11, ENTPD6, IGLL5, H2BC5, ZNF74, IRF5, CAPN5, S1PR1, ITGAM, TXN, AK4, ASS1, AVPI1, KAZALD1, MRPL39, KCTD12, ZDHHC22, RGMB, HAPLN3, HSF4, NANS, CLMN, MYCL, DOK7, RPS18, MED13L, SCARB2, CYBB, UST, PRDM5, SPHK1, P4HTM, PHOSPHO2, SLC16A14, PKIG, ADORA2A, CST3, NT5DC2, TNFRSF13B, FYN, PLB1, HSBP1L1, RRAGD, GATM, CD48, H1-2, PLAGL2, KIAA1549, TSKU, TRAF3IP3, SLC66A3, STS, KLHL3, GPR132, ATP13A2, ZDHHC9, IGLL1, GPER1, UNC13C, LCN10, DNMT3B, ARRB1, SCN3A, ITM2C, NOCT, CMBL, CEL, RGS1, BCHE, GPR146, ICA1, APOC2, SERPINH1, DEPTOR, ALDOC, INHBE, CTIF, PDIA2, TESC, SNX33, FCRL5, NCF2, PYGB, TRIM72, PTPRU, TMPRSS3, BMP1, LARGE1, LCN8, TLE1, SLC1A3, S100A4, MGLL, PRKCB, H3C10, MYBPH, TBC1D9, IFNAR2, GET1, PDE3B, OR2C1, KLRK1, ADORA1, FNIP2, MLC1, PLOD1, TLR6, SLC19A1, SEC11C, APMAP, IRF2BP2, LRRC63, TCL1A, TAS1R1, RAB37, CALCRL, FBXO43, LAMC3, QPRT, VSIG10, OSR2, PDLIM1, NUCB2, ATP8B3, FCMR, TNFRSF1B, SEC16B, WIPF1, RAB26, SRD5A3, ARHGAP44, FAM3B, DUSP16, ARID3A, CD8A, LRP11, NAPSA, VWA8, RGS18, RAB17, TMEM121B, PARD3, NUMBL, CKAP4, KCNN3, VPS37B, PIM2, TNFRSF8, NOS3, CREB5, H2AJ, HMCN1, HBEGF, LAMP5, RWDD2B, SRGAP3, SEMA4D, SERPINF1, RIN1, VWA5A, REPS2, THRA, SLC9A5, TLR2, CAPN11, TIGD4, LAMB4, TCN2, ROBO2, SPAG4, GGT1, IER3IP1, ALDH3B1, NLRP3, ATP8B2, PTMS, PTPRF, CCDC85C, ADGRD1, CDHR3, SH3BGR, PLPP7, SYCP2L, SMAD9, GARNL3, BMPR2, SSR3, CD151, ELOVL6, HOMER3, C10orf71, TMEM198, ERN1, GPR183, MYLK3, MINDY4, CD63, EVI2B, MGAT4A, ANKRD65, SEMA3G, VSIG10L, FKBP1A, IAH1, PLCB2, ACY3, NIBAN2, MLLT11, HID1, TP53I11, ATRNL1, FAM241A, ZNRF1, IL6ST, GPR18, PTPRD, IL10RB, MARVELD1, PSAP, CD248, ST3GAL1, C18orf54, BTBD3, CAMKV, TASL, RIMS2, SELENOW, NATD1, H2BC12, FAM174B, MS4A6A, ESAM, PIGN, MAFA, KCNC3, CERCAM, ZMYND11, SERINC2, CEP170B, DOCK7, ALDH3B2, DTX4, PHACTR3, ATP5PF, SLC27A5, HS6ST1, ZNF185, HYAL3, VPREB1, GAPT, COL4A4, TNS3, PC, MOV10L1, MAN1C1, TGFB1, ZMYND8, OXCT1, STOM, MICALL2, FLNB, TBKBP1, BHLHE40, PTPRJ, PLEK, TFAP2C, PRDM1, ADA, SUOX, PGM2L1, SPRED1, HAP1, KLRC4-KLRK1, ABCA2, EVI2A, TNFRSF17, GPM6B, RHOC, CNR2, LIMD1, VNN1, TMEM273, CD52, KLHL30, CD96, GLRA3, SCN1A, PKN3, MACC1, SV2B, SLA, ADAMTS18, CARD9, ESR1, LY96, ARHGEF40, CNTNAP1, BATF3, CYP2U1, ENOSF1, PDIA4, TTN, TP53INP2, STAB1, TSC22D3, IQSEC2, DUSP3, USP2, ZNF438, LRG1, PCDH9
